Paper: PMC10853647
Gene lists read by software from the paper's tables and supplementary files (Rummagene). Names were converted to human gene symbols, whatever the organism studied; row order is not kept.

Column: EVA-17-e13635-s003.xlsx-Sheet1-Female
Genes (70): LMO2 CCDC88A KCNH7 KLF5 TAF5 CNIH1 GALK2 OTX1 VEZT POU2F1 E4F1 HNRNPDL HNF1A XPO1 BBX DLG3 BAZ1A ORC4 TCF7L2 PSMD10 TADA1 WDR74 RAB5C DCST1 MEOX1 FAF2 JMJD1C OGFOD1 HNRNPH2 RAB11A DLX1 PDXK HDAC9 AKT3 SIX4 ZNF629 MSTN MYLK PAIP2 CHD4 MYH4 FOXP2 DHPS IQCJ TRIB3 EHBP1 DYNC1LI2 CLUH PARP1 TAB1 OAF TP63 GOLPH3L HR NDST4 HOXB2 SYT4 GLRA2 FGD6 MBD5 NR1H2 ATG4A SMARCD3 ITGBL1 RAB14 ZMAT3 HOXA1 PCGF3 SLC25A28 CHD3

Column: EVA-17-e13635-s003.xlsx-Sheet1-FemaleRatio
Genes (42): DYNLL2 CNIH1 RNASE11 MAX NEUROD2 SLC30A1 GLRA2 TP63 XKR6 POU2F1 NTN4 GDF11 LMO3 H1-0 NTM C6orf62 METTL8 ESRRA TMEM259 HNRNPH2 MKRN1 EHBP1 ARID5B ZNF143 C14orf119 ONECUT1 HPSE2 KCNK3 H3-3B SLC6A15 NAIF1 TNKS HR WDR74 FSBP E4F1 E2F3 HOXB2 AKT3 HDAC9 CLUH BBX

Column: EVA-17-e13635-s003.xlsx-Sheet1-Male
Genes (57): MSTN HOXB2 PAIP2 SIX3 E4F1 GLRA2 HDAC9 OAF HNF1A EBF1 ESRRA PTGFRN PPP1CB HNRNPH2 CNIH1 ONECUT1 ID3 IQCJ MGAT4C PCBP2 TP63 HCFC1 RAB14 FGD6 HNRNPDL OTX1 NALF1 SAMD13 STAG1 CADM1 ZNF76 ARID1B CREBBP IFFO1 TAB1 OGFOD1 CHD4 PHACTR3 MKRN1 MBD5 TBX18 PIPOX ZEB2 RBX1 RAB11A VEZT SP5 TET2 TCF7L2 MAX NDST4 TIMP4 ZMAT3 RPS29 ITGBL1 WDR74 NFATC4

Column: EVA-17-e13635-s003.xlsx-Sheet1-MaleRatio
Genes (29): RBX1 WDR81 DLG3 SP5 LCORL EHBP1 NHLH1 PPP1CB ONECUT1 WDR74 UNK NAIF1 ERF HPSE2 SLC7A11 IFFO1 E2F3 C14orf119 ZEB2 SHC1 TMEM259 NEDD4 FBXO8 INTS9 CTNND2 ESRRA STK35 FOXN1 DOLPP1

Column: EVA-17-e13635-s003.xlsx-Sheet1-SharedFemaleMale
Genes (20): RAB14 OTX1 HNRNPH2 MBD5 OGFOD1 TP63 HNRNPDL ZMAT3 NDST4 WDR74 TCF7L2 GLRA2 MSTN E4F1 OAF CHD4 PAIP2 HOXB2 VEZT TAB1
